Source: Rummagene, which extracts columns of genes from supplementary tables. Genes are given as human symbols even where the study used another organism, and not in the table's order.

Genes (34): IL17A, IL1R1, BAX, ATG5, TNF, IL17RA, LY96, IL1B, NLRP3, CASP1, PRF1, IFNGR1, NT5E, TLR4, CALR, HSP90AA1, HMGB1, IL10, ENTPD1, IFNG, CXCR3, CASP8, PDIA3, IL6, CD8B, CD8A, P2RX7, FOXP3, IFNA1, CD4, EIF2AK3, MYD88, IFNB1, PIK3CA
Column: Table1.xlsx-Table_S1-Table_S1-Immunogenic_cell_death-related_genes

Genes (343): IFI6, PRRX1, ECRG4, B2M, ID3, CTSH, ATP5MF, MYLK, LCN2, SERPINB4, COX7B, PSMB8, CLDN1, TSPAN13, MCAM, LMOD1, PGR, SAT1, ACTA2, PDGFRB, CD9, ENTPD1, PDE5A, NCOA7, BAX, EIF4B, COL6A2, CASP1, CAV1, COL3A1, CENPW, AP2S1, CAVIN1, FGFBP1, C12orf57, WFDC2, LAMA4, IVL, PDLIM1, S100A9, ERO1A, DEFB1, ATP1A1, IL32, EMX2, SGK1, OCIAD2, IFI27, C12orf75, EGFL7, TSPAN1, ANXA2, VIM, MMP7, HSPA5, LGALS3BP, GRN, TPM3, PLAC9, PSD, SERPINB13, CCN1, TIMP3, IL33, CRABP2, MARCKS, TPM2, LY6E, LBH, RAMP1, DST, HSPA8, MITF, MAP1B, COL6A1, CAPG, HMGN1, CYBA, ACTG2, NOTCH3, NET1, LY6D, PTGDS, TMSB10, MGP, CNN1, ID1, FLNA, TAPBP, NUPR1, SEMA3C, ATG5, TCIM, SLMAP, HSD17B6, CBX3, CTHRC1, GPX2, ARID5B, HLA-DMA, KCNMA1, FKBP1A, HILPDA, LPP, AIM2, TXNDC17, C11orf96, KRT19, TAGLN, KLHDC7B, TUBA1B, GUCY1A1, COL12A1, S100A8, SLC2A3, PDLIM7, FILIP1L, H2AZ1, PKM, CLIC1, IDO1, SERPINB3, RERGL, HLA-B, S100A16, PCNA, THBS1, ITM2A, MT1X, TNFSF10, MT1E, KRT14, COTL1, S100A4, NR2F2, CLEC2B, CRYAB, HLA-DRB1, IFNGR1, PPIA, TNFRSF18, MSRB3, WARS1, ITGA6, SPEG, DDR2, MT-ND5, MT-ND2, NOP53, STMN1, PALLD, ADIRF, RAN, PPP1R12B, FXYD1, AQP1, DSTN, KANK2, TYMS, IGFBP5, PGM2L1, RGS5, RPA3, WSB1, LGI4, HLA-DPA1, CYCS, TNS1, RHCG, SPARC, CD74, AEBP1, CSTB, NEXN, PRLR, NFIX, S100A10, MRGPRF, TNFAIP2, PSMA7, CTSD, CD81, HMGB1, GREM1, PSMB2, IFI44L, CTSC, SYNPO2, PPP1R14A, RHOV, ARPC1B, MT1G, PAM, PCP4, EDNRA, TSPO, HSPA6, CALR, MYOCD, ISG15, SPRR1B, BNC2, C2CD4B, HLA-A, SLC6A8, SORBS1, FYB1, IL1R1, DES, RBPMS, SH3BGRL3, CXCL10, S100A7, SFRP4, HSP90B1, EPS8, ESR1, CAVIN3, FXYD3, MXD1, TYMP, ANXA1, CCN2, PSMA4, IL1RN, FGF7, TPM1, COL6A3, MYL12A, MX1, MT1M, SRGN, PTP4A3, MFAP4, HMGB3, RPL14, HSP90AA1, PBX1, NRP2, TXN, LMO2, HLA-DRA, IRAG1, COL14A1, CXCL1, PDIA6, LGALS1, RPL9, GSTP1, MMP12, JPT1, CRIM1, ATP1B3, SOD3, CALD1, HLA-DPB1, LYNX1, PPA1, AQP3, FBLN1, BGN, PRDX1, ADRA2A, HLA-C, IFIT3, RARRES2, KRT5, CLU, PSME2, PDZK1IP1, MGST2, GPR15LG, CPE, HSPB6, TAP1, SMTN, SPARCL1, CLCA2, HSPE1, CIRBP, PSMA3, MYL6, LTBP1, SLC25A5, TCEAL4, MYH11, CNFN, TGFB1I1, FN1, MMP1, CXCL2, VAMP8, RERG, CTSB, FHL1, RHOB, MMP13, MYADM, TIMP2, GLUL, MYL9, FRZB, S100A11, P4HB, CKS2, NDRG1, PSMB9, HLA-DQB1, TAGLN2, MFGE8, PDIA3, COX7A1, KRT13, S100A2, FHL2, SH3BGRL, BAG2, SELENOM, TSC22D1, COL1A1, CD47, PCSK1N, PRELP, CCDC80, PPP1R12A, CKLF, SPRR2D, SLPI, PCLAF, APOE, CSRP1, ICAM1, CA2, COLEC12, COL1A2, PLN, SLC7A2, PDE8B, BST2, CRTAP, VEGFA, EMILIN1, MT-ND4L
Column: Table1.xlsx-Table_S2-Table_S2-Differently_expressed_genes_between_high_and_low_ICD_score_groups_in_single_cell_transcription_group

Paper: PMC12009919
